Gene lists read by software from the paper's tables and supplementary files (Rummagene). Names were converted to human gene symbols, whatever the organism studied; row order is not kept.

Genes (55): AKAP9, PMS2, NF1, BRCA1, BAX, GATA3, AXIN1, NRAS, SPOP, CDKN2B, ASXL1, PIK3CA, CDH1, STK11, KMT2C, MDM2, ARID1A, RB1, TP53, PMS1, SMAD4, MLH1, CTNNA1, HNF1A, TMEM135, CHEK2, RAD51C, MAP2K4, CDKN2A, EP300, PDE4D, CTNNB1, MUTYH, PIK3R1, FBXW7, MSH6, GATA4, ERBB2, EGFR, NOTCH1, SMO, PTEN, MSH2, KRAS, DAPK3, BRCA2, PALB2, APC, FGFR3, FOCAD, AKT1, BRAF, ATM, BRIP1, HRAS
Column: gm434-S1.DOCX-2-List_of_genes_enriched_total_coding_sequence_1
Caption: This study was conducted among men with prostate cancer (Clinical data in Additional file **1**)  Additional file 1Supplementary tables 1-4  Click here for file

Paper: PMC3707016
